Paper: PMC12284186 (part 1 of 3)
Source: Rummagene, which extracts columns of genes from supplementary tables. Genes are given as human symbols even where the study used another organism, and not in the table's order.

Column: 41467_2025_62135_MOESM4_ESM.xlsx-Fig_1a-Unnamed_1
Genes (1722): PEDS1, RNASET2, RAB6C, SOX9, KDELR3, MYO7B, RDH16, HBG2, RRAD, CERCAM, HPCAL4, AANAT, FAM110C, PTPN7, DUSP15, CCDC158, ORC6, FREM1, TGFBR3, CLCNKB, UFSP2, SMCO4, SIGLEC6, SPHK1, SLC44A2, IGSF1, TMOD2, EPAS1, UGT8, RALGPS1, LIMD2, OLFML2A, UBA7, PLCL1, ECRG4, NFKB2, ADGRF5, CXCR3, NME3, GRHL3, INSL3, ZFAND1, ASIC3, STAC3, RAPGEF5, TNFSF13B, PIEZO2, MTURN, SYNE4, SLC25A4, ARFGAP1, CATSPER1, CASKIN2, SLIT2, OR2I1, SCN4A, ACVR2A, LDHD, TYMP, KCNN4, POU2AF1, E2F2, SLC52A2, ORAI3, MYDGF, CD3E, ERVFRD-1, PDCD1LG2, IBA57, MMP7, RTN4R, SLAMF1, SPMIP2, PPP1R14B, LIFR, CD3G, GREM1, CCDC88B, ITPKA, RGS22, SMIM5, EPN3, AUH, TFCP2L1, FAM120AOS, SLC30A9, EPHB4, MPP4, NCALD, FOXP3, LCP2, TRIM2, GIPC2, EXOC3L2, CLDN14, RAD9A, ATP6V1B1, PUS1, EPCAM, SSTR3, NNT, SLC35F4, GPSM3, PURA, B4GALNT1, CNTNAP5, PPEF2, DOP1B, HIBCH, SAMD1, PLA2G4F, FNBP1L, GABARAPL1, PLPP1, THBS4, IFI35, TNFRSF17, KCNE5, PKMYT1, PTPN22, CCNB2, SLC34A1, MAGI1, ADGRV1, INSR, POGLUT2, ARC, TOM1L1, PODXL, PRLR, CDC25C, SIGLEC10, RERGL, TPSD1, C8orf88, RGS20, ZNF433, FHDC1, CNMD, TRIM46, CD37, DOCK9, FBXL3, GALR1, SPATA12, BUB1B, PDCD5, LDB2, SLC60A1, RUFY4, ZBP1, COL19A1, LMNB2, CRYAB, IL2RA, GPR153, CD19, SRARP, LAG3, CPNE7, FAM50A, WDR72, TUBB3, PACRG, CAVIN3, HLA-F, WFIKKN2, BAG1, CRB2, SERPINF1, PCDHAC2, TONSL, CRTAM, VPS37D, RPL22L1, PLXNA3, BUB1, CARD9, DLL1, NT5DC1, TFAP2E, ITGB6, MOV10, CAT, ANKRD65, JSRP1, MSL3B, EHHADH, ABLIM2, WDR49, BEX4, HM13, F8, KIF14, PER1, RALGAPA1, TRAFD1, TRAF1, GCNT1, ZNF99, RAB44, EME1, CRHBP, IL20RB, EPS8, TMEM54, LIMCH1, SLC22A8, SYCE1L, NRBP2, DEPDC1, DNASE1L3, CRACDL, SPATA18, PAPPA2, CA4, STK39, TMEM204, SLC4A9, GRB14, SLCO5A1, H2AX, UBL3, ATAD2, TUBA3D, ANGPTL6, CDKL2, INSYN1, SPRY2, AFM, CORO6, LCTL, FBXO43, MPPED2, KCNN3, GNG7, ANGPT4, KIFC1, NEURL3, PTTG1, FOXM1, MLYCD, PCDHB4, C21orf58, DNAAF3, KIF15, CENPF, TRAT1, GAS7, PCBP3, TRIM36, ADCY10, CENPA, PRDX2, IFI44, CARMIL2, LPO, TRAF3IP3, KLF7, SOWAHB, FAM47E, TMEM52B, MAL, CHTF18, IFI30, CRIPTO, CD8A, DHH, AIF1, GPD1L, RAPGEF3, BCL2L14, MASP2, CLEC4D, LURAP1, FXYD6, RGS10, CNNM2, TRPM3, UNC13C, PCNX4, SH3BGRL2, VWA5B1, CBS, GYPA, SAMD12, COX4I2, SCG3, NBL1, CORO1A, BATF, EFHD1, INHA, KIF20A, HSD17B8, VTCN1, CALB2, MLANA, PIM2, SLC75A1, WDR62, CSRNP1, KRT7, APOL1, PGM5, BCKDHB, BKGD, ENAM, AMOT, CD247, CENPV, DDX39A, KNG1, MX1, FBXL6, GRB10, DMXL1, ZFP28, CCNG1, PLK1, PINLYP, GALNT2, SLC14A1, OTOF, ERRFI1, TTC39B, SLC10A1, AARS1, SERPINC1, RUNX2, FZD2, SALL4, SLC6A19, SLFN11, ISG15, REEP4, RRAS, HIGD1A, POU2F2, IRAG1, MYL3, NUDT12, ACAP1, GDF5, GJA5, CMTM7, KLF15, GLS2, GDF7, HID1, ATP11A, RHBDF2, TSPAN18, P2RY10, SP140, NCAPG2, CNN2, PRR5-ARHGAP8, NR2F1, ZNF80, IGF1R, TK1, PPP1R18, SLC26A6, KIF18A, BLTP1, DEPDC1B, TGM3, FOXN4, B3GALT1, SCNN1A, MUC6, IL27, CTXN1, LST1, DLG2, AICDA, AMH, SDHD, PDIA2, SHANK3, IMPDH1, PABPC1L, GSDMB, HAPLN3, DOK3, PCDH1, FCER1G, ITGA6, SCO2, SNED1, KIAA0930, OTX1, MCOLN3, TLL2, C11orf24, OCLN, NPTXR, HMMR, CCND1, HAO2, CYBA, TOB1, HSPB1, ZNF285, ROPN1B, CALB1, FGF9, F10, ERVV-1, SERPIND1, MTTP, EGF, SLC22A23, PYHIN1, SEM1, DOK5, CALU, OAS1, PCED1B, CHRNA4, FLT4, ZNF117, FBXO6, LAPTM5, KIF2C, ADA, MEIG1, PLXNB3, FOXN1, LGALSL, CD14, TRIM58, NCAPH, ACAD11, LTB, RGS17, PTPRR, TAP2, LPAR2, PANK1, CCNB1IP1, SLCO2A1, TLCD1, ADAM19, GCSAML, PIK3R3, CDC20, PPP1R35, DMKN, PYGB, ATP6V1A, KDF1, SEMA3D, WNT10B, BTN3A2, TOMM20, HLF, WNK3, LIN7A, WLS, RANGAP1, GFI1, PLAUR, ZMIZ2, NUMBL, VMO1, POLR2J, IL12RB1, LRBA, PCLAF, TAF10, BCL2L2, CCNA2, NME1, PPP1R16B, STXBP5L, RNF212B, NOVA2, PELI2, DRC7, TUBA1C, CSF1R, TM4SF19, ISM1, FCGR2C, SIGLEC11, ERG, IL21R, TNFRSF9, EFHD2, SBNO2, TPSAB1, TRIM47, KALRN, KLRK1, BASP1, CALHM4, ERCC6L, CD86, GPC2, JPH4, TBC1D14, TRABD, TP53I13, UTRN, STPG3, CDKN3, GPR45, ETS2, RUMY4, RSPH10B, SELENOP, PBK, E2F7, LPXN, FBXW10B, GRHL2, COCH, JAKMIP1, NIPAL1, FCHO1, ZNF677, CD70, NCR3LG1, TUB, XRCC2, CBLN1, PLG, MDK, C1QL1, XCL1, LRRC8A, ANGPT1, ACADSB, BTBD16, TMEM213, NRG2, WNT8B, NDC80, UCHL1, FREM2, CCDC198, RNF215, THBS2, DLX4, DENND11, ITPRID2, DNA2, TIMP3, TMEM236, PRKD1, KCNJ1, PSTPIP1, CPA3, FHIP1A, MCF2L, MAGI3, CD27, ZNF683, APOBEC3H, PLAAT5, FBXL17, TCIM, CNGA1, MYO1G, OLFM4, MKI67, SHOX2, CCL5, IGF2BP2, CAB39L, AKAP19, GJC1, WNT11, MYO1D, SLC12A3, OMG, KCNQ1, PPM1F, MECOM, SH3YL1, ENPP4, PLXNA2, ARMC12, TMEM44, ANGPTL8, ICAM1, GPRASP1, ALG3, LRRC70, CEBPB, MUC12, FABP7, DEF6, GRAMD1C, DEFB1, BCL2A1, PPARGC1A, SERPINE1, HTATIP2, GPR84, WNT7B, S100B, TRPV3, PRRC2B, ZBTB10, NDST3, BIRC5, FAAP24, THRB, ARHGAP31, GZMB, VASH1, CRIM1, MAPT, TBX10, SKA3, FCGR2A, UBE2C, APOBEC3G, UBXN10, TF, NLGN4X, CD101, SMCO3, DLL3, SWAP70, GATA2, CDH5, PRR15L, PRC1, RNASE2, PLOD3, PPM1E, IQGAP2, C10orf90, OXGR1, STAT2, PPP1R13B, MX2, KIF4A, SNX20, GIPC3, CYP3A4, ACP4, RECQL4, EMX2, SH3BGRL3, RGP1, UBE2T, TACSTD2, INHBE, AGL, STAR, SIGLEC16, MS4A2, HCK, EML6, PROZ, SLC12A6, AQP1, ZPLD1, CKAP2L, LMO7, PBX1, OTUD3, CHL1, TIPE2, SLC19A2, SELPLG, CCDC74B, TMEM238L, GSN, ACADM, GTSE1, MSI2, PLB1, L1CAM, YDJC, PARP15, DCHS1, CXCL13, ERLIN2, CRAT, IRF6, KIF13B, PAQR5, VAV1, ALDH6A1, NRXN3, COBLL1, IQGAP3, PIGO, PITPNC1, TMEM25, XCL2, OAS2, CLEC12A, PRDM8, IL10RA, ITPKB, NOD2, NUSAP1, CSTB, MAP4K1, PFKFB2, TICRR, POPDC2, CD6, VAV3, CKS2, RUMY1, CD3D, UCN, PGR, RASIP1, TTC39A, FCGR3A, ARPC1B, MTSS1, PLPPR4, HLA-A, SLC17A9, SMKR1, SERTM2, LRRC19, DUSP6, TMT1A, APOBEC3B, ARHGAP11B, CDC45, HKDC1, CABP7, RGS1, PLLP, APOLD1, SAV1, ICOS, FGF5, RCC1, MIXL1, FAM90A1, XPOT, PDZRN4, SNORC, PCP4, KIR2DL4, CD2, LRG1, PRR11, PTX3, ATAD3B, BTLA, SLC30A8, SUN3, TSPAN7, SEC14L2, CD96, ADSS1, WNT5A, RIPK2, CYP4A22, F3, INPP4B, GZMK, NEB, C1orf162, LMNB1, CD80, ADM5, SYNJ2BP, CCR5, FKBP11, TREM1, TJP2, SPC24, SLC35F1, CD9, CDK1, NTNG2, C14orf180, ASAH1, PPM1A, PDCD1, NR4A1, PPFIBP1, GPRASP2, POLQ, DYNC2H1, TRABD2A, DOC2B, MICAL1, NCAM2, NFKBIE, NOSTRIN, MYH16, ZNF728, GPHN, ARX, FOXD4, CDCA8, PCCA, MANSC1, GOLGA7B, IGFLR1, TNFRSF13C, L2HGDH, LOX, PPP2R5A, NUP210, ASB9, KCNAB1, OIP5, BSPRY, FGD5, CTDSPL, PECAM1, HSPB7, SASH3, MEFV, SH2D4A, EFNB2, PLCB2, NUTF2, NLRC5, LRPPRC, BLM, RNF43, ACAT1, PDE10A, TCF19, SNCAIP, DLGAP5, SACK1F, ASTN2, ZAP70, NLRP7, CDC25B, SLAMF6, ANKRD33B, IL2RB, SCN4B, CD44, SLC25A25, C1R, NCOA7, CALCR, ADGRL4, YARS1, TMEM8B, TBC1D1, KLHL9, ERMP1, ACSS3, STEAP3, JCHAIN, TSPO, TMEM233, HOXD1, OSBPL6, TNFRSF13B, ERVW-1, RARB, DDIAS, PSAT1, PDGFD, PLTP, TMEM200C, ZNF844, SPATA46, SGO1, SIRPG, TP63, SASH1, TAP1, ADAM12, TMC8, MT1X, CCSER1, PON2, TTC9, GRM1, ASAP2, CD59, TEDC2, CCDC85A, FHL5, CIB4, IKBKE, TRAIP, ZNF189, PIWIL1, SLC16A5, SEMA6D, VSTM1, ASF1B, MELK, ADGRB2, SCRN1, C1QC, MPP7, NR1D2, GDPD2, TOP2A, TCF4, CHAC1, IRF1, LRRC14B, C1QB, PRKCB, OPRD1, WAS, SLC39A8, SAMD13, EDNRB, SLC4A1, KCTD1, CCM2, ARMH1, HAMP, ADRB3, MAST4, CTSW, LAMB2, EIF4EBP1, TMEM266, LCK, SRM, ZNF750, PATJ, ADH1C, BCAM, CDC42BPG, GLP1R, KCTD4, HMGCLL1, LRRC63, FOXD4L1, DHDH, CD53, SYCP3, PRAME, SEMA4A, NAGS, AHSP, HCAR1, PRKAA2, ST6GALNAC3, VAMP1, NEIL3, ANO5, ZSCAN4, DYNLT3, CD38, LIMK1, PSMB9, IFNG, ATP8B3, ENKUR, PABIR1, DDAH1, APCDD1L, SCN2B, TTK, DCLK3, AQP9, SLC40A1, PEBP4, C1RL, TP53AIP1, ARHGAP9, MSLN, RFLNB, OGDHL, GBP2, CCDC196, PGLS, ADGRE1, CDH9, GHR, GPX8, MYOM1, ASNS, PRMT8, ATP10D, FRMD5, TBC1D10C, CENPI, S1PR1, CLEC4E, HOXA7, ARHGAP4, FLT1, F11, PLIN3, ARL15, SLAMF8, LILRB1, SLC9A9, BAIAP2L1, CLEC18B, NEK2, MCCD1, TENM2, TEF, PIF1, CD74, GPRIN3, LRRC7, PHYHD1, SHANK2, SLC4A4, ABTB3, ALOX5AP, ROBO2, SERPINH1, CHRM4, DHRS7, CASP4, OTOGL, HSPG2, CDCA3, CRP, SECISBP2L, KSR1, ZNF649, RSPO3, MYBL1, DPP4, CD72, EPB41L1, CYYR1, SLC16A7, LY96, CD82, MEI1, CYFIP2, CLN8, EPHA4, TNFRSF18, SOWAHC, CHPF2, RNF38, ITK, TANC1, IL27RA, OXCT1, RHOH, PDE7B, NIPAL3, SCAPER, SPACDR, HHATL, IRF4, CSTA, TLCD2, SMC1B, CC2D2A, MNX1, SH2D1A, LGR4, MYZAP, PLAC8, CDCA7, NOP2, MZT2A, AURKB, HJURP, CTLA4, MXRA5, CYTH4, NFKBIZ, CLIC3, SLC11A1, EVI2A, TNFRSF10D, WWP1, AQP2, REC8, ENPP5, TIMELESS, CDS1, SOD2, THBS3, IKZF3, PRELID1, SLC22A3, CCDC68, USP53, SYNE2, PTCHD4, PLP2, ESRRG, RAB40B, CDC6, ARL4C, TMCC3, NDRG2, CLMN, GBP5, EVC, FRMPD3, ERC2, LNX1, TRIL, DMD, ZBTB42, FRY, DDX11, AJAP1, LILRB4, S100A11, RDM1, ARHGEF15, EMCN, NCKAP5, HOXD3, SEC61G, PARVG, CTSZ, FANCI, MT1F, STX4, KIF18B, LAX1, AURKA, CXorf65, SUGCT, DONSON, SLA, EPHB2, CEACAM21, RNF152, LAIR1, TEK, IL17RE, CCDC42, IGDCC4, RAB25, PLEKHO1, MEP1B, NAMPT, MYCT1, CIMIP2A, COL5A1, SLFN12L, PARP14, ZYG11B, TREM2, IDUA, ITGA8, KIF11, EML1, GJA4, P4HA3, COL6A3, GRM4, BPHL, FYB1, IL18BP, CCDC74A, HDC, CXCL9, CDH4, UBE2S, GMPR, HSH2D, FAM3B, SVOPL, MELTF, WSCD2, TMSB10, DPF1, THEMIS2, ZEB1, NOS1AP, IRF7, SH2D4B, DYSF, CASP5, GBP6, TRIP13, ANLN, HNRNPAB, C3orf18, CCL4, GGT6, CDC14B, EMILIN2, LEF1, SEZ6L, EXO1, AKAP5, C1S, VWA3B, UNC13B, AVPR1B, SGIP1, APOOL, IL2RG, CDK2AP2, STIL, WNT9B, OSM, C1QTNF1, TPX2, CYP39A1, GBP1, ARHGAP11A, PRRG2, DNTTIP1, HACD3, MEGF9, CCR2, MAP7, NR3C2, RHBG, TBXA2R, HCST, TCEAL2, MPZL2, ATP6V0D2, VKORC1, OTUD7A, RAD51, SVIP, FOXN3, LGALS3BP, EHD3, NR2F6, UBE2QL1, GAB1, ALDH3A2, CENPE, PSME2, PYCR1, TNFSF4, WNT9A, CXCL10, DBH, PITX1, WT1, PDGFB, FCRL3, IGF2BP3, ELAVL2, MOB1B, RASGEF1A, PPP1R1A, B3GAT3, IL15RA, STARD8, MSC, PLPP3, BST2, TMEM45A, DTHD1, RNF180, SLC47A1, EBI3, GZMA, PALMD, ABCG2, WDR38, ARID5B, HEY2, C1QTNF7, CDH13, ETV7, ADORA1, CDC25A, TACR1, S100A16, FCGR1A, RARRES2, PLOD2, TIGIT, FER1L6, LRP8, FGD3, MFSD6L, PLEKHG4, CRHR2, GABRB2, NBEAL1, TMEM132A, ZNF611, BTNL9, SEMA4B, GASK1B, BCL3, LAMTOR2, SCTR, NRK, SAMD9L, RAP2A, RCN1, RYR2, ZDHHC15, CKB, TNS1, TLR2, ZNF462, SLC26A7, APOL2, SC5D, PNMT, EZH2, KLF6, HTR1F, P2RX5, ZNF772, KLHL3, UHRF1, IFI27, GRIK5, MCM10, MOXD1, C1QA, MARVELD2, SPIRE1, PABPC4L, P3H1, F2RL3, DIPK2B, SOCS2, CD34, NCOR2, MYB, COL21A1, PHETA1, CCL20, ANGPTL1, CDRT15, GFOD1, SULT1C4, PCK1, DGKI, CD5, RRM2, TYROBP, HMGN3, ZP3, LURAP1L, KDR, FBXL16, SATB1, CHST11, SOS2, JAK3, CDT1, C1orf226, SLC2A6, TCOF1, ADCY1, LGALS9, AUTS2, NKG7, CSF1, KCTD17, ARHGAP5, PIK3C2A, DTX2, DERL3, ERBB4, ZBTB21, TOX3, KLF9, BMAL2, ASPM, CXCR6, CCL17, IQSEC3, CHI3L2, PLCL2, HSDL2, SPTBN1, P2RX6, CDCA5, NCAPD2, SETBP1, FASLG, TMEM245, RLN2, RASSF4, VASH2, PRDM16, VWA8, RACGAP1, NES, MEIS2, EHBP1, NSUN7, LTA, FRRS1, LPA, EBF2, CEP55, CCNF, TGFA, SLC12A8, MTHFD2, ADGRE5, RDH12, GNAI1, SLC2A12, TNN, GDPD3, CALCRL, RORA, TPSB2, ACAA2, TBX19, IFI16, SACK1B, JPH3, ARHGAP6, RAP1GAP, MCC, PTPN3, GZMH, MARCO, EVI2B, C2CD4B, SKA1, INPP5J, CARD16, HASPIN, KCNJ10, CDK6, RAPGEF2, PLPP5, HLA-DOB, GCH1, CCNB1, PER2, TLE2, SNX30, BTBD3, BAIAP3, GAS6, ERFE, NECAB1, CXCL11, RNF207, EPB41L4A, SORL1, AKNA, CTSF, AFAP1L1, HSD17B12, STAT1, TUBA8, IFIT1B, SST, SLC1A6, DCX, TRAK2, SYT1, CMTM4, SLC38A5, CDKN1A, KLRC4-KLRK1, CALHM6, CCDC71L, MPC1, SPARCL1, PARP12, DOCK6, PDIA4, TENM3, TIMP1, HOXB6, KREMEN2, CDC50B, NCAPG, EMP3, SLC27A2, SHFL, UBXN11, ADGRF1, RBM11, SYN3, SH3BP4, ARHGAP18, NFE2L3, TMEM158, NUF2, OVOL1, TNNT3, SORBS2, MMRN2, PCSK2, GYG2, ISG20, MYO1F, MYLK4, MYBL2, MTUS1, PLAU, SIT1, ZNF83, TMTC1, ALDH1L2, THSD7A, MYORG, CIPC, TACC3, TMEM61, SV2C, CLEC2D, MMUT, PINK1, MCUB, FXYD4, PXK, ADAMTS14, MEGF6, ARAP3, SPRY4, ZNF426, SH2D2A, PKP4, SLC29A2, GMIP, CLEC14A, CLMP, NYNRIN, ST8SIA4, CKAP4, KATNAL2, CD46, DHCR7, ARHGAP24, ATP8B1, RUMY2, HOXD4, CDH11, VAMP2, LAT2, FADS3, RAB3IP, AIM2, MICB, TCIRG1, GPR171, GNE, JAM3, SDR42E1, ANO3, SEMA3G, DDX25, GLCE, FOXO1, GCKR, ZNF471, ATP6V0A4, RIN1, SLC34A3, PIP5K1B, CYP4A11, IL34, FMNL1, SLC19A1, ESRP1, TOGARAM2, WARS1, BMP1, IL9R, METTL26, ST8SIA1, NEDD4L, ZNF692, ACVRL1, TMC4, NELL2, GNA11, PBX4, NCF4, SLC10A6, CENPM, TACC1, TTPA, RAPGEF4, DPP9, PLAAT4, SPI1, IGFN1, TAL1, CLDN11, PRKCE, P2RY8, ARG1, HSD11B1, C3orf70, IGF2, HSD11B2, ZNF366, ARPP21, LGALS1, PAIP2B, OASL, BIRC3, HK3, MFSD6, PSMG3, ANKRD13D, NME4, PLVAP, PHEX, ADAM8, IFITM10, CXCL5, ZNF804A, NOTCH4, PARM1, SIGLEC14, C6orf141, GARNL3, SFTA2, ADAMTSL4, ZNF704, ZNF98, FANCA, IDH1, NIPAL4, FILIP1L, PIMREG, VXN, PFKM, ROBO4, ENG, CD7, FILIP1, ZDHHC11B, SACM1L, MEI4, TNFSF14, TNNT1, CCM2L, TRPM2, PIK3CD, CEACAM4, PLEKHF2, GCGR, GCNT3, VSIG4, HSD3B7, CD8B, FAM78B, PEAR1, FBXO21, RAD51AP1, RHOB, EPB41L5, MEF2C, NUDT1, COLGALT1, CARD11, CR1, CYP4V2, SHROOM3, RASAL3, KCNJ6, TSPYL1, NCS1, RBCK1, ZNF474, NPEPL1, SEC31B, SLC44A4, SDF2L1, SPIB, TROAP, ECM1, APOBEC3D, MIIP, ELAPOR1, NCAPH2, SMIM10L2B, EGR1, KNL1, SLA2, CDH8, CENPW, SLAMF7, MICALL2, ANO4, HECW2, PSMB10, CILP2, ITGAL, ESCO2, IL23A, VWF, SLC2A9, ACACB, PGCKA1, PHLDA3, SPINK7, MOB3B, SLC22A12, C4BPB, C1QTNF6, ICA1, PPP1R36, UBASH3A, LRIG3, MXD3, TMEM38B, RAC2, PYCARD, EOMES, CIMAP1B, C1orf122, FADS1, RGCC, CA2, MTFR2, CST7, NBEA

Column: 41467_2025_62135_MOESM4_ESM.xlsx-Fig_1a-Unnamed_2
Genes (1711): MEGF9, PATJ, PLXNA2, AANAT, TPSD1, YARS1, GDPD2, ROBO2, CTLA4, CCDC74B, ADAM8, DHH, APOBEC3H, GCGR, PLP2, CCNF, BTNL9, PTX3, CCDC158, MYO1F, ESRP1, NKG7, CCNG1, LRP8, NNT, RARRES2, GALR1, CMTM4, SOS2, LAIR1, CLEC2D, RNF152, MFSD6, PSMG3, ACAT1, CCL4, MSC, TRPM3, SOWAHC, ARHGAP31, ASAP2, HAPLN3, TTC9, NIPAL3, CCDC71L, SLC10A6, MMUT, P2RY10, OAS1, DLL1, EPHA4, ASTN2, NRG2, OTOF, KCNN4, SLAMF6, LILRB4, NUDT1, C3orf18, POGLUT2, DLGAP5, SAMD12, VAV1, SLC16A7, NME4, DDX25, SLC16A5, RAD9A, PABIR1, SEC61G, CCM2, RGCC, MICAL1, NELL2, MASP2, CENPE, TP53I13, F3, ANO4, IFI27, GRAMD1C, STPG3, MYB, PPP1R36, VAMP2, LRRC8A, TCIRG1, IRAG1, CHST11, DYNLT3, ITK, KDF1, ALDH6A1, TIMP1, CENPI, TNFRSF10D, TMEM52B, E2F7, SEC14L2, PXK, GZMK, TRIM2, SEC31B, ZNF99, AICDA, GRHL3, HOXB6, C1QB, ZNF471, SIGLEC11, TRAK2, WSCD2, INPP4B, GZMH, PTPN7, SPMIP2, FCGR3A, MXRA5, CXorf65, LOC102724560, PTPN3, CDKL2, CCDC42, ERVW-1, SLC19A2, SLC22A23, NDRG2, SHFL, TMEM44, FILIP1L, TMT1A, KREMEN2, SH3BGRL3, P3H1, TCF19, ARX, TRAF1, COL6A3, KCTD17, CSF1R, MSLN, LPXN, FAAP24, DOCK9, RAB3IP, CPA3, CLMN, UBA7, TP63, DIPK2B, LOC124903372, UCHL1, CD74, FRMPD3, CNNM2, LIMK1, GNG7, MXD3, AQP1, PGLS, S100B, TNFRSF9, ZBTB42, OTUD7A, CORO6, TMEM266, ACADSB, EPAS1, FOXM1, FCRL3, TPX2, CXCR3, AJAP1, KSR1, TCIM, JAM3, EPB41L4A, RERGL, LIMCH1, MPP4, SLC25A4, ALDH1L2, ALOX5AP, FOXD4, SELENOP, FCGR2A, TTC39B, SLC35F1, CRAT, HOXD3, ABCG2, SLC10A1, TRIL, SERPINH1, CDH13, CASP4, ZNF750, USP53, CLIC3, CCDC85A, P2RX5, SMIM32, ACACB, RNF180, RASAL3, JPH4, NCAPH, HAO2, ZNF683, DYNC2H1, SEM1, GIPC2, IRF4, TEK, DNA2, ARMH1, WDR38, MEIS2, SDF2L1, VAV3, SMIM5, ATP10D, PCSK2, PCED1B, C1orf122, PFKM, EDNRB, APOL2, DEFB1, PURA, PPP1R1A, NECAB1, SACM1L, MYL3, C1QL1, ZAP70, IL17RE, MDK, DDIAS, NOS1AP, RGS22, IL20RB, PNMT, SCRN1, FCHO1, PDGFB, CHAC1, PIK3CD, PARP15, TMCC3, BPHL, KRT7, PTPN22, CDC25A, LAX1, FILIP1, LDHD, OTOGL, TANC1, COBLL1, EVI2B, SAMD1, NES, BCAM, NLGN4X, SIGLEC16, HK3, OAS2, NCKAP5, IGF1R, IRF1, SHOX2, CYFIP2, UFSP2, OVOL1, CENPM, CDH8, PLTP, RAB40B, JPH3, NUDT12, KCNE5, TROAP, SPIB, ERCC6L, WLS, ADRB3, ASIC3, TENM2, PGM5, PECAM1, SLIT2, AKNA, SLC44A2, FOXO1, BAIAP2L1, PRR11, ARHGAP9, PCP4, CD14, POLR2J, AFAP1L1, RNF43, CRP, EBI3, TMOD2, CIMIP2A, CCDC88B, GTSE1, OGDHL, CCND1, IL10RA, CXCL5, MYORG, MT1X, LIFR, S100A16, LOX, WNT5A, ARID5B, IGSF1, SLC26A6, NBEA, SLCO5A1, ZNF677, B3GAT3, NPTXR, SLC22A8, C1QTNF1, TF, DPP4, C1orf226, CA2, CASKIN2, SLC12A6, NEK2, TMC4, TEF, STIL, STAT1, GRHL2, ATP6V1B1, ERBB4, C3orf70, DDX11, S100A11, ANO3, FAM90A1, TNFRSF13C, DRC7, BCKDHB, GCH1, CBLN1, CYP39A1, RSPH10B, CD44, MMP7, CCNA2, PARVG, SNCAIP, CDH9, HLA-DOB, CTSZ, LAT2, BTBD16, DDAH1, RDH12, IL15RA, ATP6V0A4, DYSF, PCDHB4, MAGI3, ERFE, CD46, IKZF3, SORL1, EHD3, CD53, FGD5, CARMIL2, CD8A, CRHBP, SH2D2A, SLC19A1, CLN8, PDCD1LG2, RNF207, CCSER1, BCL2A1, PYCARD, OPRD1, FGD3, GYG2, MAP4K1, CORO1A, PRRG2, PRR15L, C21orf58, C4BPB, SLFN11, ATP11A, SPI1, UBE2QL1, NRK, FAM110C, TENM3, CD80, PLAUR, SOX9, ZMIZ2, ZNF189, IFITM10, SLC44A4, PPP1R35, SKA3, TRABD, LAG3, IGFN1, MPC1, SELPLG, YDJC, FRY, SAMD13, SLC4A9, RANGAP1, SKA1, CLDN11, SPIRE1, METTL26, LGALS3BP, ERC2, FBXO43, NUF2, TRIM58, P2RX6, PIP5K1B, SEMA3G, HLA-A, AMH, HOXA7, NCOA7, OTX1, ICOS, PRC1, CD5, CALHM4, CCDC68, PINLYP, UHRF1, GJA5, INHA, FXYD6, SLC17A9, CDK6, ENPP5, TCOF1, RGP1, ZYG11B, CNTNAP5, ITGA6, XCL2, SPTBN1, SMKR1, CDC20, COL21A1, DCX, VTCN1, STX4, MMRN2, PROZ, ATP8B3, SLC4A1, GRB10, ROPN1B, KLF7, ZDHHC11B, GPRIN3, LRPPRC, PPP1R16B, SLC34A3, PYHIN1, VSTM1, JSRP1, CCR5, CD8B, TMEM132A, TOP2A, PTCHD4, SYT1, TUBA8, FNBP1L, NUSAP1, B3GALT1, SYNE2, STAC3, PHEX, MYLK4, UBXN11, SPRY4, DLG2, GABARAPL1, HMMR, NUP210, NOP2, CEACAM4, ADGRE1, AARS1, LRRC19, OSM, ETS2, ADH1C, MCUB, CIB4, SVIP, KIF11, ADAM19, SYCE1L, THBS2, ROBO4, CDT1, EPHB2, MCF2L, NME1, CRHR2, CTDSPL, SALL4, CD27, CXCL10, CCDC198, IKBKE, ADGRF1, WNT9B, DUSP15, OCLN, SIGLEC10, PLOD2, UBXN10, PPM1F, HIBCH, ANLN, PSMB9, LPAR2, IL2RB, TBC1D14, HTATIP2, LGALSL, TTPA, EZH2, PER1, PPP1R14B, PIEZO2, HJURP, SACK1F, SCTR, GGT6, LGALS9, MX2, RYR2, CRB2, PIK3C2A, TEDC2, KLRK1, TRIM47, ERRFI1, TFCP2L1, NRBP2, EPB41L5, RBM11, SYNE4, RNF212B, PYGB, ZNF98, CD6, KLHL3, DNTTIP1, TMTC1, BUB1, CEP55, SCG3, ADA, MOB3B, THBS3, NRXN3, RHBG, ZNF83, STAR, PLXNA3, CEACAM21, NDST3, PDZRN4, GPHN, WARS1, PLCL2, PIK3R3, INHBE, WDR62, DOC2B, IDH1, LIMD2, MYBL2, DLL3, TRIM46, BMP1, UBASH3A, PPP2R5A, POLQ, CTXN1, AURKA, SLC2A6, KLF15, STXBP5L, KDR, TYROBP, RFLNB, ASF1B, F8, PLCB2, ZNF704, LMNB2, MAST4, ARAP3, CDC6, LRG1, CAVIN3, HSDL2, TRPM2, IFI30, SHANK3, TOM1L1, NSUN7, HM13, IGDCC4, NEDD4L, FYB1, TRABD2A, DOCK6, LIN7A, DCLK3, IRF7, GNAI1, SYNJ2BP, ZFP28, DPP9, SSTR3, RSPO3, ALG3, HTR1F, TJP2, PDE7B, CXCL11, TBX19, VMO1, FBXO21, IL9R, PLEKHO1, ADCY10, KLHL9, RASIP1, ADGRL4, DONSON, UCN, CC2D2A, DNAAF3, CPNE7, IGF2, TMEM54, PPP1R18, ANGPT4, LURAP1L, RAB25, ZNF366, COX4I2, SPHK1, HMGN3, TMEM200C, POU2AF1, NME3, SPATA18, RNF215, ITGB6, PLB1, IFNG, CRYAB, TMEM204, APOLD1, SCN4B, IQGAP3, TNFSF4, CLEC18B, CDCA3, DEF6, FREM2, CYTH4, ADAM12, PRDM8, GMPR, NCR3LG1, SMIM10L2B, CALB1, NUTF2, SLA2, MSI2, PPEF2, PRR5-ARHGAP8, FOXP3, KCTD1, P4HA3, ERVV-1, AKAP19, CLDN14, EBF2, CYP4V2, SVOPL, SLC35F4, SIGLEC14, CDC14B, STEAP3, CALB2, ARG1, MPP7, MUC6, BLTP1, CSTB, F11, ADSS1, KIR2DL4, THBS4, MICALL2, PRDM16, MTURN, ANGPTL1, LTA, SERPIND1, SERPINC1, ORC6, ADGRE5, TAF10, PACRG, SLC12A8, CDH11, MELTF, HKDC1, CSRNP1, GFI1, PPM1A, DHDH, TNNT3, CCL5, C1QTNF6, ADCY1, EPB41L1, ALDH3A2, SLC9A9, SUN3, SLCO2A1, VWA5B1, ZNF804A, SIT1, MARCO, APOOL, GYPA, ESRRG, TLE2, FER1L6, TRIM36, INSR, GAB1, PPM1E, RAP1GAP, SDR42E1, TSPAN18, SLAMF7, CDC45, KCNJ6, ZDHHC15, EMCN, EPN3, DUSP6, GLP1R, TCF4, ZNF433, NCAPD2, SLC29A2, ASNS, AHSP, HHATL, TBX10, MEFV, PRAME, POU2F2, WDR49, IL2RA, TIPE2, CD3E, LRRC63, ZFAND1, SLC1A6, PLPP5, KIF4A, PLPP1, ZNF80, SEMA3D, LRRC7, GJA4, PFKFB2, FAM47E, PIF1, SDHD, PLAAT4, CRACDL, CD37, SLC22A3, FADS1, ADAMTSL4, OTUD3, NOD2, PANK1, PLIN3, CSTA, ANO5, GPRASP2, BST2, C6orf141, SH2D4A, XPOT, XCL1, SHROOM3, NT5DC1, BEX4, LST1, ATP8B1, EXO1, IFI44, FBXO6, FREM1, FRRS1, COCH, C1RL, ZNF426, CHL1, C10orf90, RGS10, GPRASP1, OR2I1, ITPKA, NCALD, ENAM, FZD2, CD2, SPINK7, GDF7, GRB14, AIF1, CAT, PCBP3, IGFLR1, PKP4, SLC30A9, TSPO, DENND11, RUFY4, GCNT1, SHANK2, SLC75A1, HSH2D, BIRC5, BIRC3, CHTF18, DMD, GSN, BMAL2, REEP4, CDCA7, TTK, GBP6, L1CAM, PBX1, CYP4A11, PGR, PTTG1, PLCL1, NR2F1, VWF, AGL, RAD51AP1, GPAT3, ANGPTL8, LMO7, ATAD3B, PARP14, DERL3, ARMC12, BCL2L14, PLAC8, DLX4, RBCK1, TUBA3D, MYOM1, PYCR1, CDC42BPG, KIF18B, TMC8, SCNN1A, ANKRD33B, SULT1C4, CDS1, CCM2L, FLT1, NEURL3, RUNX2, CDK2AP2, CARD9, SEMA4B, C8orf88, CLEC14A, ABLIM2, MKI67, NFKBIE, GSDMB, CKAP4, CRIPTO, GFOD1, SLFN12L, PSTPIP1, RGS1, PCDH1, C11orf24, NYNRIN, AIM2, ICAM1, CHRM4, PPARGC1A, TBC1D1, CDCA8, RRM2, RUMY2, INSL3, EMP3, PLOD3, WAS, HSPG2, ERVFRD-1, EVI2A, PIGO, APOBEC3D, RAP2A, CMTM7, DMXL1, VASH2, SH2D4B, TNS1, SACK1B, RNASE2, TACC1, TACR1, PEAR1, MOB1B, PDCD5, WNT8B, ANKRD65, RNF38, OMG, CCDC196, CTSF, APCDD1L, HLA-F, CDKN1A, SLAMF8, SNX20, OASL, UBE2S, PDCD1, LY96, TYMP, APOBEC3B, THEMIS2, ACVRL1, MOXD1, SRARP, CKAP2L, CEBPB, ISM1, TICRR, SPACDR, SNORC, FBXW10B, PRMT8, RGS17, PPP1R13B, MPPED2, SGO1, TFAP2E, KCNJ1, ACAA2, MCC, RASGEF1A, SYN3, LCTL, RRAD, GBP2, SST, AKAP5, ZP3, DEPDC1, SLC12A3, TOMM20, ZBTB21, SCN2B, ARL15, DBH, MEP1B, CD59, FCER1G, WT1, PABPC1L, WDR72, TNNT1, OXCT1, AQP9, TUBA1C, SH3YL1, PCCA, RECQL4, FBXL3, NBEAL1, PEDS1, PER2, IGF2BP3, UBE2T, FBXL6, ZNF474, TK1, GHR, GAS7, CYP3A4, DTX2, JAKMIP1, EFNB2, PRLR, GPR84, SLC47A1, ARHGAP6, EGR1, IRF6, PDIA2, MS4A2, ACSS3, ANGPTL6, KIF20A, GPC2, BTLA, CD247, RTN4R, TLCD2, VKORC1, OSBPL6, RDH16, VSIG4, LCP2, SBNO2, SUGCT, TNFRSF13B, WNT11, ACADM, LURAP1, SFTA2, SGIP1, HMGCLL1, PTPRR, FAM50A, TIMELESS, IQSEC3, PALMD, EVC, SERTM2, BUB1B, MYO1D, SLC14A1, HID1, ITPRID2, MTFR2, MNX1, TMEM233, TMEM61, RACGAP1, MUC12, HDC, TRIP13, GZMB, LRRC70, VAMP1, ZSCAN4, F10, CD86, PINK1, GREM1, ISG20, CD82, DCHS1, HSPB1, FASLG, HIGD1A, PLK1, AVPR1B, SWAP70, MOV10, ITGA8, GARNL3, BAG1, APOBEC3G, TRAIP, LAMTOR2, L2HGDH, RDM1, KIF2C, TNFRSF18, RCC1, PLXNB3, RAB6C, RNASET2, UNC13C, MX1, PCNX4, EGF, HSD11B1, GALNT2, UGT8, KCNJ10, CABP7, VXN, SAV1, CD3D, FABP7, COLGALT1, RAC2, RARB, ADGRF5, PGCKA1, C1QA, GDPD3, LPA, SH2D1A, FAM3B, IL12RB1, PRKD1, ABTB3, CDK1, FAM78B, CYBA, MCOLN3, MTUS1, HECW2, TTC39A, IFI16, PLAAT5, CTSW, NFKBIZ, SORBS2, SEZ6L, IL34, C1QC, FGF9, TUB, ANKRD13D, OIP5, TMEM25, FGF5, ARHGEF15, AFM, EIF4EBP1, MCCD1, BATF, CLEC4E, HNRNPAB, LPO, TIMP3, TNFSF13B, ZNF772, CLEC4D, GPD1L, GAS6, HLF, ATP6V1A, TMEM236, INPP5J, UNC13B, WNT10B, TOX3, LGALS1, TMEM245, RPL22L1, KCNAB1, CXCL13, SLAMF1, ASPM, ACAP1, ZNF285, EFHD1, EMILIN2, PHETA1, PODXL, AUTS2, THSD7A, KLF9, BAIAP3, SH3BP4, ERLIN2, SMC1B, CST7, ARC, RORA, GASK1B, TNFRSF17, KIFC1, CERCAM, KALRN, PLA2G4F, MYH16, TBC1D10C, FOXN4, IMPDH1, CENPA, XRCC2, DMKN, GBP1, SCN4A, SP140, HSD11B2, MFSD6L, KATNAL2, SLC40A1, GPR171, EHHADH, PRDX2, ARHGAP11A, PLEKHG4, ST8SIA1, PON2, TMEM8B, GPR45, ERG, IL23A, CIMAP1B, JCHAIN, EME1, OXGR1, SECISBP2L, ADAMTS14, CARD16, VWA3B, SLC6A19, RIPK2, ERMP1, PCLAF, FHIP1A, DOK5, IL21R, KNL1, NEB, GNA11, E2F2, GATA2, EPCAM, TIGIT, LAMB2, PITX1, SEMA4A, C1S, NCF4, CDCA5, SLC4A4, GBP5, BTN3A2, RAPGEF3, LEF1, GCKR, MARVELD2, WNT7B, THRB, ACAD11, ENKUR, IQGAP2, SERPINE1, RHOB, TMEM45A, TGM3, TSPYL1, MYO7B, PLEKHF2, SPATA12, BLM, GZMA, ZNF649, NFKB2, DOP1B, CD19, PCK1, ST6GALNAC3, TRAF3IP3, ZBTB10, RUMY1, FXYD4, DPF1, ENPP4, KIF14, RASSF4, GRIK5, WFIKKN2, COL19A1, MAPT, OLFML2A, ZNF728, KCTD4, CD3G, ADGRB2, PKMYT1, CNN2, EML1, CLEC12A, DOK3, IFI35, CCNB1, BCL3, NAGS, NFE2L3, SLC25A25, NCAPG, NLRP7, CYP4A22, SMCO4, MZT2A, C1QTNF7, TREM1, ZPLD1, ISG15, FRMD5, ICA1, CARD11, FHDC1, CA4, RUMY4, ADORA1, PARP12, SLC2A9, BASP1, HSD17B12, MT1F, REC8, SPRY2, MLANA, AUH, SPATA46, SASH1, EHBP1, MEI4, ARHGAP4, SATB1, CRTAM, C14orf180, LNX1, TRPV3, BCL2L2, KNG1, CD9, ITPKB, ELAPOR1, RHOH, MAL, LRIG3, PAQR5, H2AX, GDF5, ATAD2, FMNL1, GRM4, TLR2, FLT4, SIGLEC6, AURKB, CD7, COL5A1, KDELR3, KIAA0930, RALGAPA1, PRKCB, PLPPR4, ARFGAP1, PAPPA2, BKGD, CD70, HPCAL4, ST8SIA4, ASB9, TMEM238L, ATP6V0D2, LRRC14B, HSPB7, HSD17B8, PHLDA3, SLC30A8, FANCA, CALCR, CCL17, CDRT15, MTSS1, DHRS7, NCS1, TGFBR3, SYCP3, PAIP2B, BSPRY, C1orf162, FBXL16, SLC22A12, SNX30, AQP2, FADS3, ZBP1, UBL3, HACD3, CRIM1, TAP2, P2RY8, B4GALNT1, KCNN3, SLA, TM4SF19, LGR4, SPC24, WWP1, KCNQ1, CXCL9, TMSB10, GIPC3, KLF6, SV2C, PIMREG, TREM2, GCNT3, PBK, CDC25B, NLRC5, FOXN1, AMOT, LILRB1, MEGF6, MYBL1, ANGPT1, PSAT1, NR2F6, NR3C2, TLL2, FBXL17, SC5D, CD96, TSPAN7, STARD8, TONSL, MEI1, KIF18A, ZEB1, GPX8, NIPAL1, ZNF462, CYYR1, CALU, PRKAA2, KIF13B, TMEM158, TNFSF14, NUMBL, ARHGAP24, ARPC1B, CSF1, TACC3, MYDGF, ENG, EMX2, MAP7, MTHFD2, S1PR1, TAL1, CENPV, CLMP, SLC60A1, TPSAB1, CCNB1IP1, ITGAL, CCR2, CDH4, POPDC2, SERPINF1, HOXD1, PIWIL1, INSYN1, CALHM6, RAD51, LDB2, IL18BP, KIF15, TPSB2, TAP1, MLYCD, CD34, HCK, MIXL1, NTNG2, HCAR1, DEPDC1B, PDIA4, CDH5, EPS8, PLG, SLC39A8, HASPIN, SETBP1, TACSTD2, WNT9A, RAPGEF4, ELAVL2, FAM120AOS, GMIP, VPS37D, RLN2, CCNB2, VWA8, CNMD, CHPF2, SAMD9L, JAK3, IL27, LCK, VASH1, RCN1, PIM2, SLC38A5, TOGARAM2, CNGA1, PHYHD1, TRAFD1, PLLP, APOL1, MICB, NOVA2, SLC11A1, LRBA, ACVR2A, CD38, TMEM38B, MYO1G, MCM10, CENPF, ZNF611, SLC52A2, HEY2, CCDC74A, SH3BGRL2, GNE, BTBD3, RAPGEF5, MIIP, CHRNA4, PBX4, EPHB4, CASP5, C2CD4B, CATSPER1, PCDHAC2, CLCNKB, EDDM13, TCEAL2, SLC26A7, LTB, HOXD4, HCST, TGFA, ZNF844, ESCO2, ACP4, NR4A1, LAPTM5, STAT2, RIN1, ECRG4, CIPC, FHL5, NAMPT, EFHD2, MELK, SPARCL1, CD72, IBA57, CR1, DHCR7, RAB44, ARL4C, FKBP11, GLCE, MTTP, NCAPG2, PUS1, PDGFD, CDC50B, PPFIBP1, GPSM3, WNK3, TMEM213, SLC27A2, HAMP, RRAS, HBG2, CKB, CKS2, MYCT1, CENPW, ECM1, GOLGA7B, CDC25C, RALGPS1, GLS2, GCSAML, MEIG1, RAPGEF2, ADGRV1, MEF2C, MECOM, NEIL3, RHBDF2, PLPP3, CD101, UTRN, PELI2, SLC34A1, IFIT1B, PSMB10, ARHGAP5, CXCR6, C1R, FCGR1A, CAB39L, CALCRL, PRKCE, PARM1, SCAPER, NR1D2, FOXN3, SLC2A12, SPMIP1, IGF2BP2, IL27RA, GABRB2, STK39, DGKI, NOSTRIN, SIRPG, OLFM4, TP53AIP1, CILP2, FANCI, CCL20, PABPC4L, PLVAP, ASAH1, PSME2, NIPAL4, SNED1, TBXA2R, EOMES, CDKN3, NDC80, SMCO3, SOCS2, NOTCH4, UBE2C, EML6, IDUA, MANSC1, F2RL3, CHI3L2, ARHGAP18, MAGI1, TLCD1, DDX39A, LMNB1, TNN, MPZL2, PRELID1, NCAM2, PLAU, SEMA6D, PEBP4, SOWAHB, GPR153, ETV7, SASH3, TRAT1, ORAI3, DTHD1, SRM, TOB1, ARPP21, MYZAP, ZNF692, GRM1, DNASE1L3, ADM5, RGS20, HSD3B7, PITPNC1, IL2RG, FOXD4L1
